Paper: PMC12331601
Source: Rummagene, which extracts columns of genes from supplementary tables. Genes are given as human symbols even where the study used another organism, and not in the table's order.

Column: Table1.xlsx-BEAS-2B-Gene_names
Genes (327): ACLY ACTB ACTN1 ALB ALDOA ANXA1 ANXA2 ANXA7 AP2A1 AP2A2 AP2B1 AP2S1 ARF3 ARF4 ATP5F1A ATP5F1B ATXN2L BAG4 BAG5 BLMH CALML5 CALU CANX CAPRIN1 CCAR2 CCDC80 CCT2 CCT8 CDC5L CFL1 CNN2 CNN3 CPSF1 CPSF6 CPSF7 CSDE1 CSTA CTNND1 CTTN DAZAP1 DCD DDX1 DDX17 DDX21 DDX39A DDX3X DDX42 DDX5 DDX6 DHX15 DHX29 DHX30 DHX36 DHX37 DHX38 DHX9 DNAJC9 DSP EEF1A1 EEF1G EEF2 EFTUD2 EIF2S1 EIF2S2 EIF3A EIF3B EIF3C EIF3L EIF4A1 EIF4A3 EIF4B EIF4G1 EIF5B ELAVL1 EMD ENO1 ERBIN EWSR1 FABP5 FAM120A FARSA FLG2 FMR1 FUBP1 FUS FXR1 FXR2 G3BP1 G3BP2 GANAB GAPDH H1-10 H1-2 H1-4 H1-5 H2BC12 H3-5 HDLBP HERC4 HNRNPA0 HNRNPA1 HNRNPA2B1 HNRNPA3 HNRNPAB HNRNPC HNRNPD HNRNPDL HNRNPF HNRNPH1 HNRNPH2 HNRNPH3 HNRNPK HNRNPL HNRNPM HNRNPR HNRNPU HNRNPUL1 HNRNPUL2 HRNR HSP90AA1 HSP90AB1 HSP90B1 HSPA1B HSPA5 HSPA8 HSPA9 HSPD1 IGF2BP1 IGF2BP2 IGF2BP3 ILF2 ILF3 IMPDH2 JUP KHDRBS1 KHSRP KIF11 KIF5B KPNA2 KRT1 KRT10 KRT13 KRT14 KRT16 KRT17 KRT18 KRT2 KRT5 KRT6A KRT6B KRT7 KRT78 KRT79 KRT8 KRT9 LARP1 LASP1 LDHA LGALS3 LMNA LMNB1 LOC102724594 LRRC59 LUC7L2 MAP4 MATR3 MCM3 MCM5 MCM7 METAP2 MT-CO2 MTHFD1 MTREX MVP MYBBP1A MYL6 NARS1 NONO NPM1 NUCLEOLIN NUFIP2 P4HB PABPC1 PABPC4 PCBP2 PDCD6IP PDLIM7 PFKP PKM PKP1 POLR2B POLR2H PPIA PPP1CC PPP2CB PPP2R1A PPP3CC PRMT1 PRMT5 PRPF40A PTBP1 RAB14 RAB35 RACK1 RAN RBBP4 RBM10 RBM14 RBM25 RBM3 RBM39 RBM4B RBMX RCN1 RNMT RPL10 RPL10A RPL11 RPL12 RPL13 RPL14 RPL15 RPL17 RPL18 RPL19 RPL22 RPL23 RPL23A RPL24 RPL27 RPL27A RPL29 RPL3 RPL31 RPL35 RPL4 RPL5 RPL6 RPL7 RPL7A RPL8 RPL9 RPLP0 RPLP2 RPN1 RPS10 RPS13 RPS14 RPS15A RPS16 RPS17 RPS18 RPS19 RPS2 RPS20 RPS23 RPS24 RPS25 RPS3 RPS3A RPS4X RPS5 RPS6 RPS7 RPS8 RPS9 RPSA RTCB S100A9 SAFB SEC24B SERBP1 SF3B1 SF3B2 SF3B3 SFPQ SLC25A5 SLC2A1 SLTM SNRNP70 SNRPB SNRPD2 SNRPE SPATS2L SRP14 SRRT SRSF1 SRSF10 SRSF2 SRSF3 SRSF5 SRSF7 STAU1 SYNCRIP TAF15 TFG THRAP3 TJP1 TJP2 TRA2A TRIM25 TRIM28 TSLIG3A TSLIG3B TUBA1C TUBAL3 TUBB TUBB4B TUFM TXN UBAP2 UBAP2L UBC UPF1 VIM XRCC5 XRCC6 XRN2 YBX1 YBX3 YLPM1 YTHDC2 YTHDF3 YWHAZ ZCCHC8 ZFR ZNF207

Column: Table1.xlsx-A549-Gene_names
Genes (362): ABCF1 ABLIM1 ACLY ACSL4 ACTB ACTG2 ACTN4 ADAR AGO2 AHNAK AKR1C3 ALB ALDH1A1 ANXA11 ANXA2 ANXA7 AP2A1 AP2A2 AP2B1 AP2S1 ARF4 ASPH ATAD3A ATP2A1 ATP2B1 ATP5F1A ATXN2L BAG4 BAG5 CAD CALM3 CALU CANX CAPRIN1 CAPZA2 CCAR2 CDC5L CKAP4 CKAP5 CLTC COL18A1 CPS1 CPSF6 CPSF7 CSDE1 CTNND1 CTPS1 CTTN DAP3 DCD DDX1 DDX17 DDX21 DDX39A DDX3X DDX3Y DDX42 DDX5 DDX50 DHX15 DHX29 DHX30 DHX36 DHX37 DHX38 DHX57 DHX9 DLAT DNAJC13 DSP EEF1A1 EEF1B2 EEF1D EEF1G EFTUD2 EIF3A EIF3B EIF3C EIF3D EIF4A1 EIF4A3 EIF4B EIF4G1 EIF5B ELAC2 ELAVL1 ENO1 ERH EWSR1 FAM120A FARSA FASN FLII FLNA FLNB FMR1 FTSJ3 FUBP3 FUS FXR1 FXR2 G3BP1 G3BP2 G6PD GAPDH GNL3 GTF2I GTPBP4 H1-10 H1-2 H2BC12 H4C1 HADHA HDLBP HK1 HNRNPA0 HNRNPA1 HNRNPA2B1 HNRNPA3 HNRNPAB HNRNPC HNRNPD HNRNPDL HNRNPF HNRNPH1 HNRNPH3 HNRNPK HNRNPL HNRNPM HNRNPR HNRNPU HNRNPUL1 HNRNPUL2 HRNR HSP90AB1 HSPA1B HSPA2 HSPA5 HSPA8 HSPA9 HSPD1 IGF2BP1 IGF2BP2 IGF2BP3 IK ILF2 ILF3 IMMT IQGAP1 KHDRBS1 KHSRP KIF11 KIF5B KPNA2 KRT1 KRT10 KRT14 KRT16 KRT17 KRT18 KRT2 KRT4 KRT5 KRT6B KRT6C KRT7 KRT8 KRT80 KRT9 KTN1 LACRT LARP1 LASP1 LIMCH1 LMNA LOC102724594 LRPPRC LRRC59 MAP1B MAP4 MATR3 MCM3 MCM5 MCM7 MISP MOV10 MPRIP MRPS22 MTREX MYBBP1A MYH10 MYH9 MYL12A MYL6 MYO1B MYO1C MYO6 NAT10 NDUFA10 NIPSNAP1 NIPSNAP2 NONO NOP2 NPM1 NSUN2 NUCLEOLIN NUDT21 NUFIP2 PABPC1 PABPC4 PARP1 PCBP1 PCBP2 PFKP PKM PKP2 PKP4 PLEC POLR2A POLR2B POLR2H POLRMT PPP1CB PPP1R12A PPP3CC PRKDC PRMT1 PRPF8 PRRC2A PRRC2C PTBP1 PTCD3 RAB10 RAN RBM14 RBM25 RBM39 RBM4 RCN1 RFC1 RNF213 RPA1 RPL10 RPL12 RPL13 RPL13A RPL14 RPL15 RPL17 RPL19 RPL22 RPL23 RPL23A RPL24 RPL26 RPL27 RPL27A RPL29 RPL3 RPL31 RPL34 RPL35 RPL36 RPL37A RPL4 RPL6 RPL7 RPL7A RPL8 RPL9 RPLP0 RPLP2 RPN1 RPS10 RPS13 RPS14 RPS15A RPS16 RPS18 RPS19 RPS2 RPS23 RPS24 RPS25 RPS26 RPS3 RPS3A RPS4X RPS5 RPS6 RPS7 RPS8 RPS9 RRBP1 RTCB RTRAF SAFB SEC23A SERBP1 SF1 SF3B3 SFPQ SLC25A13 SLC25A5 SLC25A6 SLC3A2 SLC7A5 SMARCC1 SNRNP200 SNRPB SNRPE SNRPF SNW1 SPTAN1 SRP14 SRP9 SRRT SRSF1 SRSF10 SRSF3 SSBP1 STT3B SYNCRIP TADA2B TAF15 TCOF1 TCP1 TFG THRAP3 TJP1 TKT TMED10 TMPO TPM2 TRA2B TRIM25 TSLIG3A TUBA1C TUBAL3 TUBB TUBB4B TUFM TXN UACA UBAP2L UBTF UGDH UPF1 USP10 VIM XRCC5 XRCC6 XRN2 YBX1 YLPM1 YTHDF3 YWHAG YWHAQ YWHAZ ZC3HAV1 ZCCHC8 ZFR

Column: Table2.xlsx-KD_vs_CON-Gene_name
Genes (99): AAK1 ABCB1 ABTB3 ADCY9 ADD2 ALDH2 ANKRD2 ANKRD40 AP1G2 ARV1 ATL1 ATP7A ATP9A BAIAP2 BASP1 BST1 C11orf68 CA8 CAPG CDH1 CDH2 CEBPB CKB COL12A1 CPLX2 CPS1 CRIP2 CTNNB1 CYP4F11 DPYSL3 DTX2 EFHD2 FAM111A FBLIM1 FRMD3 GALNT14 GAMT GLIPR2 GLUD2 GRAMD1B GRB7 GSDME GSPT2 HPGD IGFBP7 INPP4B IRF2BPL ISG15 ITGA1 KCTD15 LIN7C MELTF MFGE8 MFN2 MPV17L2 MUC5AC MUC5B MYH10 MYO15B NCAPH2 NDRG1 NEBL NOL12 NRCAM NTRK3 OTUD5 PAK1 PCDH7 PCGF2 PCYT1A PDE3A PDLIM7 PHLDB1 PKN1 PLEKHA6 PPME1 RALGAPA1 RIPOR1 RSRC1 S100A13 S100A16 S100A6 SLC27A2 SLC2A1 SLC2A3 SLC4A4 SLC4A7 SORL1 SULT2B1 SUMO2 SUSD2 TGFB1I1 TMEM161B TMEM9 TREX1 UBAC2 UBE2C UBE2H ZNF185

Column: Table3.xlsx-KvsC-Gene_name
Genes (110): ABCF1 ACBD5 AHCTF1 AHNAK AHNAK2 ANKRD17 ANXA2 AP3D1 ARID4B ARRB1 ATRX BOD1L1 CANX CAVIN1 CDCA2 CDK12 CDK13 CENPB CHRAC1 CNN3 COG5 COPB2 CPNE7 CTNNBL1 CUX1 DHX8 DIDO1 DLGAP4 DNMT1 DST DYNC1I2 EGLN1 EHBP1 EHBP1L1 EIF2B4 EIF3B EIF4G3 EP400 EPB41L2 ESF1 FLNA FLNB FOXK2 GAPVD1 GATAD2B GNL1 GPALPP1 GYS1 ITGB1 IWS1 KANK1 KAT7 KCTD15 KIF13B KIFC1 KIFC3 KMT2D MAVS MED1 MKI67 MLLT3 NCBP3 NEDD1 NPM1 NSRP1 NUP210 NUP35 OSBPL3 OSBPL8 PALM2AKAP2 PKN1 PLEKHA6 POM121 PPP1R12A PPP1R9A PRICKLE2 PRPF40A PSMC3 PSME3 RFC1 RPL22L1 SAAL1 SEPTIN10 SH3BP4 SH3BP5L SNW1 SP100 SPEN SRP72 SRRM1 SRRM2 SRSF11 SYNPO THOC1 THRAP3 TLN1 TNS3 TOP2A TOP2B TRIP12 UIMC1 USP34 VCL WDR62 XRN2 ZC3HAV1 ZC3HC1 ZFC3H1 ZNF217 ZNF609
